Paper: PMC12032076
Source: Rummagene, which extracts columns of genes from supplementary tables. Genes are given as human symbols even where the study used another organism, and not in the table's order.

Column: 41467_2025_59184_MOESM3_ESM.xlsx-Fig_6B-Group
Genes (17): PLCD4 PLA2G2A PLB1 PLA2G6 PLCE1 PLCB1 PLA2G2F PLA2G3 PLBD1 PCTP CHKA PLAAT3 PCYT1A PLA2G4A PLA2G4F PLCD3 LPCAT1

Column: 41467_2025_59184_MOESM3_ESM.xlsx-Fig_8A-Unnamed_0
Genes (11): IL6 IFNB1 ACKR3 IL1A IL12A IL1B ISG15 CXCL10 CXCL12 IL27 CXCL8

Column: 41467_2025_59184_MOESM3_ESM.xlsx-Supp_Fig_6A-Group
Genes (1826): UPK1A GNAL LCN2 BPIFB2 ELFN2 ZHX2 LURAP1 CRLF3 SLIT2 TMEM191B ADM5 C17orf100 ACVR1 SULT1C4 ANKRD37 HSD11B1L DOK3 KHDRBS3 MSX1 DNMT3A TMEM198 HOPX BAG1 ENTREP1 TMEM107 NKD1 ZNF441 APOB CXCL16 ST6GALNAC4 SNX16 PC GAD1 AQP1 TRPV6 KRT73 FOXO6 CDHR3 SPTLC3 RNF183 NUP62CL CBLN1 RP1 LCP1 ANO5 SLC1A4 CRAT ZFTRAF1 SORBS3 DNAJB4 PARP8 LRRC49 LIN7A IRX4 KRT4 TNFRSF11A SMAD9 CARD10 ARHGEF17 SLC30A3 RORA ACOT1 HPGD ESYT3 GPRC5C RTL8B N4BP2L1 RTL5 SAMD5 CYP4B1 LMO3 PEX2 DHRS3 RRAGD NRK MCUB FUT6 ACSF3 PNMA1 NFE2L3 CPVL ITGB8 LPAR5 MKRN2OS DNM1 SCYL2 FSTL1 MXRA7 MTERF3 MAP3K7CL SMCHD1 NES RNASE4 CT83 PPP2R2B ATP1A3 KIFC3 RAB11FIP4 AK4 SYT16 VWA5A ABCC12 FMOD GPR143 RGS6 CEBPD APOBEC3C TDRP NRP2 SOAT2 FUT2 ABTB2 HCLS1 TMEM178B KCND3 GHR ABCC2 TBX10 PARVB HIGD1A CAMP FRRS1 MDK MCC DACH1 SCUBE2 DCX SCGB1D2 ADD3 ZNF778 PLXDC2 RUNX1 LHX6 TNFRSF13C MAB21L3 NOL6 ZNF541 CPLX3 CFAP418 TSC2 KLHL7 DSP KCNF1 PLEKHG4B SLC2A5 PXDNL BRINP3 FAM241A SCPEP1 STK32B RCAN2 FSCN1 DPF1 PI3 PLA2G6 RDH10 VWF TP53INP1 DOK5 GALNT4 HMMR PTPRU SYDE1 SLC6A6 CBR3 HSD17B2 ZNF275 KSR1 PIGZ STEAP4 NTAQ1 TTC36 OLFML3 ANKRD18A XKRX RNF180 ADCY3 IRS1 NOX5 ZNF558 DCC LRP1B GPM6B ZFP69B MAPK4 SH2B2 DEPP1 LRRC4 EBAG9 TRAF1 SIX1 SERPINB6 EVA1C RAC2 KLHL5 PTAFR GRPR SYT12 PPP1R3F ATP10B ZBTB10 CFAP144 KIAA1549L PDGFD UCHL1 CACNG4 AK5 GABRP PIP CCDC125 PLA2G2F MIMS2 BBOX1 ZNF337 PEX1 OLFM1 ITPR1 IGF2BP3 PLCD3 ANKRD30B CYP2B6 ODF2L BBIP1 CDKN2A PTBP2 SPRY1 TOR4A LAMC2 SLC5A1 PLXNB3 TCF7 GAS6 CAPN9 CTSK CEMIP TMEM64 CACNA2D1 WDR83OS DCLK1 CASD1 MR1 FAM135A GDPD3 GJC2 SEMA3C TENM3 PPARGC1A F5 PALS2 CX3CL1 AMY2B TAMALIN PTGR2 TNS2 HOXB3 RIPOR2 ABCC4 PARD6A ARHGAP22 SEC11C EMC2 FOLH1 KLHDC7A STAT4 SNPH OAS2 DIXDC1 CSF3R PTCH1 ACSM3 TMOD1 TTC23 SSTR5 ACYP2 C18orf54 FYB1 SYNE2 BEND5 TOX2 PPP1R1B CCN5 MAFF ARHGAP44 SLC6A14 KALRN TMEM238L GPCPD1 GLDC BNIP3 PMP22 IGSF21 CLEC3B DYRK4 DGKA PARP10 AKR1C3 PNMT ACOT11 RCSD1 NIPAL1 C20orf204 HSD17B6 ZNF415 G6PD LONRF3 CACNB1 RIMS3 PCDHA11 ALPK1 BRD3OS SFMBT2 APOL6 PCTP CCDC61 SMAGP ANKRD13B SERPINB5 ZCCHC24 EFS MBP FAM131B EFNA2 PCNX2 RNFT1 GABRB3 HDX S100A14 GRIK3 LAMA3 PADI3 VPS13B RHPN1 BPIFB1 STC1 SNX10 SLC22A17 KLF5 SCGN ENPP3 MEGF6 ERN2 TUBAL3 SOX9 ZNF440 ZNF512 CCDC13 COLEC12 CERCAM B4GALNT3 MPC1 SHROOM2 RYR2 CCDC59 KIAA2013 TPPP3 PIEZO1 AMIGO2 FUT4 IL17D PDE4D BLNK C14orf132 ZBTB25 IFNLR1 GPC2 PRKAR1B MAP2K6 LIMD2 GNA14 SLC16A9 TMC1 SLFN5 NMNAT2 SPINK8 RBKS DST ZYG11A ZNF490 TRMT10A PEAK1 TGM3 GRB10 ADAP2 SRR NPR3 KLF8 BEX2 NUCB1 CSRP2 FAM216A OSGIN1 KIF1A RCAN1 RPGRIP1 DHRS2 VPS50 ATP8A2 PPFIA4 TSHZ2 IL1RN BAHCC1 PCDHA12 EPHA4 COPG2 LZTS1 STK26 NAB2 HERC4 ARL4C KCNC3 CYP2S1 H3C6 SORBS1 CDC42EP1 FAM171A2 DNAI4 FBLN5 NECAB2 ELAPOR2 VPS37C CCDC170 ZG16 PGPEP1 ALDH3B2 CASP6 TET1 TP63 FBN3 MST1 GNG4 DNAJA4 GLCCI1 FERMT2 ACAP3 DGKI CLSTN2 ARHGAP29 OSBPL6 CRYM FAM194C ACY3 MFAP3L SYNPO2L DLGAP5 UNC5A PPP2R3A ZNF397 ASB9 CRELD2 UCHL5 APOL1 IL12A MET LRRC31 HNMT PABPC3 PADI1 TCN1 SEMA4G LRCH1 JAKMIP1 PBX4 PITX1 HAGHL CHST1 RPS5 TRIM45 CXXC4 PLXNA4 GREB1L EXOG RILPL2 DOCK2 CCSER1 ANO2 LHX2 SESN1 PHLDB1 KCNQ4 GUCA1B STUM SLCO5A1 BCAS3 PCDH11X BMPR1B CEACAM19 POLR3G SYCP2 KCND2 SLC44A5 RBM3 CTSV ACTL10 SLC6A11 ERO1B RPS2 GHDC NAT1 MUC16 CPA4 H2BC9 IER5L MACROH2A2 SCN9A ALPL AZGP1 NEB HPDL SLC9D1 H2AC8 CNKSR1 ID1 RGS5 NQO1 C12orf75 NOTCH3 NPHP1 VWCE ADRB2 WNK4 AGR3 CYP4F3 LRRC75A SLC8A1 TRIB2 ACSS1 PLEKHS1 STRA6 MX2 EML6 ADGRF3 PSMB2 ASB13 GRAMD2A PDZD4 GLYATL2 SNX7 TPPP PDLIM3 PLCB1 MN1 ZNF860 C15orf62 SH3KBP1 EPG5 NUAK1 MAFB MKRN3 CFAP68 CACNG1 ENPP4 SOX18 AHRR VAMP5 SERPINA5 PPARA STXBP5L COL4A1 CLDN3 CNTRL NOXO1 KLK12 THSD1 EPB41L2 AGPAT4 MSTO1 SLC43A1 KLLN F3 MXRA5 SPTBN5 PM20D2 POU2F3 LRTM2 TMEM229B TTLL6 PLA2G3 CD44 LRRC32 CCNE1 BIN1 MAP3K8 SLC22A25 ZMAT1 DEMA1 IL17REL DORIP1 PPP1R14C SLC66A3 SDC2 ZNF134 COL18A1 EEF1AKMT3 SP140L LGALS3BP HECW1 PLA2G2A TRIM29 PTGER4 RPL14 RPGR ITGB2 CYP27B1 AKAP12 SSH2 DIRAS1 SERPINH1 SALL4 COL12A1 CLIC3 CD22 YPEL1 SLC46A3 HYCC1 PLIN1 CMSS1 TIMP3 LMO7 METTL4 H2BC4 MAGIX VWA5B2 AKR1B10 ITPRIP VGLL1 GJC3 RASSF3 GABRE MYB EFHD1 PRRG4 HDAC11 RMND1 TTLL11 CA2 PGGHG SMTNL2 SARDH LYPD6 TRNP1 ZNF704 SATB2 INPP4B TUBA4A CP VIT TMEM158 ACSF2 GLB1L2 CYP2A7 IER5 UFM1 ARHGAP24 ELAC1 MATN2 PCDH7 BRINP2 ARHGAP4 PSG11 ARSJ CAPN6 HYI YPEL2 GABARAPL1 OAT SULT1A2 BANK1 PCSK1N RCOR2 RANBP17 CLEC2D CACNB4 GUCY1A2 RBP1 PRSS23 CFAP92 GPAT3 PNCK HES2 FAR2 PPM1E SYN3 GSTK1 GNPNAT1 RGS9BP KIF26A PCED1B FOLR1 GAL GLRB KDM3A SMIM30 RSRP1 KDM7A NYNRIN ADAMTSL5 GDPD5 NOTCH2NLA CBLC CCL22 CIROZ TGFA SCD KLHL41 MNMIP1 ADGRB2 KRT2 TSPAN3 CNN3 XDH LMAN1L ZNF827 LMTK3 MMRN2 SYK DLG4 ADAT2 ITPRID2 TTYH2 TMEM38A OVGP1 CDK14 PDE8A C2orf72 MUC6 PLA2G4F GXYLT2 TMEM176A NHLH1 MAPK8IP2 TMEM132B KIF3C SIPA1L1 FUT9 HES6 SIPA1 TRIQK EPHA10 EIF3I ANXA2 GSTA2 GRIK4 SYNE1 DHPS EPDR1 ENTPD3 SMO ZNF706 RAD54B FHIT GLYATL3 RIMBP3 AMPD3 SLIT3 AZIN1 ZNF799 AKAP6 SFTPA2 ARHGAP18 LRG1 ELMO1 C2orf81 DMRTA1 NCKAP5 FAM9C PGCKA1 NXPE3 TPP1 TGM1 NDRG1 LRRC3 RNF187 TIGD3 SLC29A1 CAP2 NCCRP1 FAM3D CHGB DDIT4 HBP1 ELF5 GSAP AUTS2 SUSD5 CDC7 HMGN3 CDH2 EPHA2 C19orf33 CGREF1 DIAPH2 EPHA1 KRT86 SLC26A2 NKX3-1 FOXP3 IQSEC2 B3GALT5 FGFR4 ECM1 TCP11L1 TUB PRMT2IP FBXW10 FJX1 CYP4F11 GLYATL1 ZP3 HS3ST3B1 POLI SIX2 FGD5 ILDR1 LYRM7 SOBP PGR MRAP2 FILIP1L EHD3 RPS13 MFN2 SERPINF1 TCP10L ZDHHC11B EVA1A TCN2 FBXO32 RDH16 DAPP1 PLAUR TMX4 COL4A2 GALM FOSB HOXB2 ISYNA1 HNRNPA1L2 MPP3 CHRM1 PTCH2 REG4 TMEM210 ACAA1 ECEL1 BEX5 ADAMTS1 ZDHHC1 ZYX NINL PAQR7 RTL8C ASCL2 SLC7A8 CSRNP1 PLK2 HS3ST1 TACSTD2 EFEMP1 TENT4B TINAGL1 POU2AF3 CYTH3 LONRF1 ARHGDIG OSBPL10 DYNC2H1 GNAO1 TMEM263 ZNF700 ZSCAN1 USP53 PGM2 TENT5C PDK4 GJC1 DTX1 CDKL5 GRAMD1B ABLIM1 SYNGR4 TIMP2 SH2B3 CENPE PROM1 AKR1C2 ARHGAP30 CXCL17 BEX4 DEGS1 KLHL24 ALDH3A1 TFCP2L1 ALDH4A1 TTLL7 VTCN1 PECR SYT3 LYZ LDAH FLVCR2 FGF11 ADAMTS17 NOTCH2NLR RAPGEF3 GJA3 PDZRN3 NHS CDC14A CNTN1 GPR39 MED30 SLA WWOX LAMB3 SLF2 SNTB1 TSPYL2 SLC35D2 CRABP2 PPP1R35 PXDN ABCC11 TBX2 EGR1 ADD2 HMGA2 LRRN1 XYLT1 GAS2L3 STRC LRRCC1 ARHGEF28 NCAM2 CCDC110 ZNF732 TNIK KCNK3 CNTD1 CACNA1I CHADL RNF150 NKAIN1 SPIRE1 CYBRD1 ESRRB DNAAF11 TP73 FZD4 RHBDL2 ADCY2 ALDOC PRKCA SLC25A34 DNAJC12 CNTN3 PTPRM ARMCX3 ZP1 ALX4 TSPOAP1 AMIGO3 PCSK9 CRIP1 PNRC1 EYA2 RGS16 GNB4 GUCY2D EYA4 RET EPHB1 CAPN2 LEPR COL6A1 GBP3 VCAN ZNF878 INPP5D SPHK1 PPEF2 MGAT5B DIPK1A CASP4 ACOT4 BTG1 FAM184B GGT1 NSUN7 RNASE2 FAM169A PCED1A KLK6 ZBTB46 TEX14 MS4A15 SERPINE2 CYBA ACTR10 HENMT1 INSIG1 NUP42 SSPN PARVG JAG1 RASL10B AMZ1 CDH5 C3orf70 BCL2L14 ROBO1 AGMAT ZNF250 IGSF5 ME1 ANKRD44 PODXL MOCS1 PLA2G4A ZNF627 ETV5 CROCC2 EPHX2 RASAL1 IRF1 NECTIN3 ASPH CCNG2 RAD21 SLC39A8 SLC6A8 RASL11B MYLK4 CBR4 VEGFC TUBB6 ZC3HAV1L OBSCN LBH CEACAM5 KRT81 VDR BMP4 LTBP2 IL20RA CNNM1 FCN2 PALMD CYSTM1 B3GNT9 CFAP20DC FLACC1 KYNU MYH14 ZDHHC8 CMTM3 CCDC190 HSPA12A PITPNA RTKN2 CXCL12 APOBEC3F AIF1L OBP2B PCBP3 LRRC8C PPEF1 SPRED3 HTATIP2 SSUH2 PRELID3A LIPE RHBDL3 SULT4A1 TMEM62 TARP COL9A2 RFX2 SNCG BEND6 SLC15A2 PIERCE1 ACCS SLPI ACKR3 CORO1A H2BC5 ELL2 ARMCX6 STXBP2 MAPK12 AMBP RIPPLY1 NDRG4 SLC6A17 FCGRT ZFP82 STEAP2 CRYBB3 PCSK6 TH GPR146 IGF2BP2 MYC CPE RASGEF1A MYBPC1 SYT17 A2ML1 BMP8B DLX2 ACOT6 RNF144B ITGA5 CHST9 LOXL4 FKBP5 OAS3 TCP11L2 JAKMIP3 CREBRF DKK1 MROH2A KIF5C FAM110B FBXO2 TGFBR3 HEY2 BOC RIGI CCDC87 FRMD4A MDFI TRDMT1 NDST4 PLCE1 EIF3E PRNP RPL24 SIGMAR1 LXN GPR137B SALL2 BST2 LYN MAP1LC3A FBP1 RAB30 AEN ANXA6 PTPRG SLC25A27 ARHGAP6 ADORA1 GPR161 UPP1 ACSL4 MEIS2 COL14A1 CHMP4A SPSB4 ARAP3 DGKH WNT5B RHOH KLHDC9 LPL DENND2D LINGO1 DNAJC10 IL1RAPL2 SORBS2 MAP2 ARHGAP5 DYRK3 SERPINB1 ZC2HC1A BAIAP3 PGM2L1 ST8SIA6 TCEA3 INTS8 SPAG4 ZNF775 ZNF165 SAYSD1 SMIM5 OLFM4 ABCA12 PNPLA3 ITGA10 MCTP2 ZMYND12 ZNF618 SLC7A2 CST4 MUCL1 AKR1B15 CRACDL ARTN BTNL9 FOXA3 FADS2 CRISP3 PPP1R3C SELENOM FHL2 ANG CCDC92B GPR63 NOP16 KLHDC2 PLBD1 UBE2E3 FGD3 MEX3B GPR180 SLCO2A1 SQOR GPC3 FAM124A PDE9A ZNF22 BMP2K RNF128 NUCB2 ZNF185 IGFBP5 ASPHD2 SIX4 PLEKHH1 PDLIM4 PCGF5 CLTCL1 PEX39 ACSL5 PAPSS2 MAGED2 AQP3 NIPSNAP3B TWIST1 GSTA3 CCDC78 FAM78A OAS1 PHLDA3 ID3 BST1 C17orf58 LGALS4 RARRES1 TRIP6 TGFB3 ULBP2 PLAAT4 SHISA2 ANKH SLC6A13 EN1 LYPD6B GFER ZNF763 TNS1 WNT11 PLEKHG1 KCNAB2 PFKFB4 ANPEP LBX2 PDE2A S100A4 MEIS1 TBX19 GPR68 FAM117B H3C8 DIO1 ADAM19 ZNF528 FGFR2 ADCY5 ZFYVE1 CEP41 PTK2B IFITM3 GALNT6 ZNF584 ZNF598 HEATR4 HLA-B RIPOR3 PGM1 VSTM2L PNPLA8 DMBX1 SCN8A CNIH3 GATA4 HMOX1 ENO2 PBX3 SCN11A CC2D2A GPR173 TMEM65 ARLN AOC3 TSLIG1 CACNA1D BTC PAPLN PTGR1 RPP25 HLF ABCA9 ALG5 SIRPA SEC14L2 PRDM16 BCL11A SLC6A9 TBXAS1 NCMAP MAML2 NCAM1 TLE6 BICD1 S100A9 RAB18 BCL6 SMIM31 PLEKHB1 ALDH1B1 KANK4 ZNF391 UGT1A6 MARCHF8 OLFM2 POU3F1 ADGRV1 PLXDC1 CNNM2 DPYSL5 SERPINA1 SLC7A9 ACKR2 GPX1 MINAR1 SLC5A11 NRBP2 STC2 PRMT6 FOXP2 LCN12 FRAS1 MLH3 H2BC12 KCNN3 TLL2 H4C8 ZDHHC2 OSGIN2 ESR1 C1R CD68 EPAS1 ARFGEF3 FLT3 SOX11 IGSF9B DMTN HILPDA ERCC6 ZNF175 HMGN5 EHBP1L1 UCP2 TMEM53 FAM229A TMSB15A ADM MECR PALLD P4HA1 CRACR2A MIIP DNAI1 TUBB3 SCGB2A2 CRYBG2 CHST2 C2orf76 CFAP96 TTPA PCDH1 GDF5 MOV10 ZNF90 TNFRSF19 IRF2BPL NAV2 HAS3 FAM114A1 TLR6 PGM5 KLF12 ARAP1 NIPAL3 FLRT2 RBM43 HOXD8 EPHX1 SLC35F3 CLDN8 CPD SULF2 ZNF333 CFAP61 HIP1 FXYD3 FRY PIEZO2 CAMKK1 SACK1F GRM4 SLX4IP HEY1 ZNF862 GDPD1 GASK1B WWP1 SMOC2 S100A6 CA8 ZNF354C ABCC8 TRIM66 UGT2B17 CEP85L EVPLL MGAT3 MGAT4A SLC22A24 ENDOD1 SPEF1 LRP1 ERP27 FBXO16 TMEM92 SLC43A2 CHST11 CNGA1 CLEC3A GALNT18 S100A2 LRP11 CA12 RORC AFF3 PROCA1 SGK1 STK39 ZDHHC14 SCIN TRANK1 EFCAB7 AMH HLA-DQB1 XK ADTRP STMN3 GPER1 SLC45A3 NFIX PLEKHF2 GGT7 ARHGEF6 NUDT12 DAPK1 NEDD4L IL11 BMP8A GNB5 DNAH11 ZSWIM4 COTL1 CCDC71L FAM47E PYGL ESRRG SAP25 NUDT7 PDE8B SOX2 MALL NTSR1 ZP2 GPNMB ANKFN1 MFNG TCAF2 TNFAIP2 HOXB6 DISP3 C1orf122 MAP7D1 CKB TFEB RNF223 GATA3 SHROOM1 CCDC7 ITIH4 PDCD6 VAV3 PYGO1 PER3 RPSA HR CEL ACRBP PCP4 NHSL3 SAXO2 BDH2 STK10 TSNARE1 PKDCC KLK11 AK9 BLTP3B OSBPL1A ZNF443 H1-2 ARNT2 FNIP2 KIAA1210 CLUL1 CLCF1 IL17RD STXBP6 IL17RB UGT3A2 DUSP5 EPHA8 SYNDIG1 STING1 TLCD1 PEG10 NPC2 HGD OSMR MAFA GRB14 NR1D1 FPGT RHOU ENTPD1 NWD1 FBXO44 NPY1R GLRX ZC3H6 SLC24A3 SGCE ARHGAP26 ADGRE5 HTRA1 KCNH7 RFX1 APCDD1 SIRT2 SERPINI1 ZSCAN31 RGMA ZNF433 ZNF462 SDF2L1 PKIA PLEKHA3 POPDC1 MAN1A1 SCARA3 B3GNT3 RGS2 SYCE2 HCAR2 VASH2 TPK1 LYPD3 CDKN3 MYO1G TRIM16 DOCK3 IKZF1 FHOD3 WEE1 FAM178B TMCC3 LIPC ADGRF1 B4GALNT2 EPB41L1 RGL1 ANKS4B SUSD3 CRACD SH3BGRL ABCG2 GSC CEP135 TSHZ3 ITPKA RASL10A IFT74 TNS4 KYAT3 NR6A1 C5AR1 TRIP10 ZDBF2 PRELP ETNK2 ODC1 ATP13A4 LDHA IL20RB ENDOU PRRT4 C1orf115 ZNF491 SMC1B ICA1L PARM1 CCR6 KCNN4 MBNL3 L1CAM FUT3 CNGA2 FZD9 SSNA1 GPR26 OGFRL1 AKAP3 PGD GPX2 ALDH1A1 NALF2 C1QTNF3 RAB37 ABCB10 AKNA SLC12A3 B2M NUDT8 KIAA0319 PRKAA2 GJB2 PWWP3B ACSS3 SEL1L LRP2 ANKK1 GIMAP2 PRADC1 PPM1J SCARF2 GPSM2 SLC22A10 JRKL BRSK2 ATP8B2 IFITM10 NPM2 BASP1 DZIP3 PIGB PTPRH MSI1 MAP1A PYROXD2 UBR1 FOXI1 BRINP1 LOXL2 IL6R HPN ARMH4 CYP39A1 KCNJ14 ECHDC2 ACER2 SCGB2A1 PAMR1 COL5A2 SLC30A1 RAI2 DDX60 LRRC61 ZSCAN5A PAM CPO CRYBB2 PCYOX1L EFNB1 SLC4A8 RADIL LGALS8 ADAMTS7 SLC15A1 CACNG5 DPYSL2 GRAP2 GOLM1 KAT2B CSPG5 HOXB5 IGDCC3 DAGLA MAPK10 CCDC90B LARP6 MYH15 AOC2 BPIFA2 EGLN3 TNS3 ST6GAL2 MAMLD1 GSTM3 APOD FAM229B MYO15B BMAL2 GATA5 CYP2A6 MACROD2 COL26A1 NFKBIZ CYB561 SLC33A1 LPCAT1 HBEGF TPRG1 KRT83 ARK2C CNKSR2 GOLGA7B INTU FBXW10B CSTA WSB1 H2BC11 USP2 ABCA5 ANKRD29 PLAAT1 BCO2 RCBTB2 MMP25 SAMD9 SIDT1 NBPF8 CITED1 ADAMTSL3 GRK3 CLDN2 MUC19 MKLN1 VIM NLGN3 GOLT1A ANKRD30A SEPTIN12 STARD13 CYP2J2 GABBR2 RPL22L1 GDF15 FAM171A1 LIMS1 UQCC1 SLC16A3 LGALS9 GJB1 TTBK1 CRNKL1 PLCXD2 C16orf89 ESPN ANK1 CYP1A1 ZBED8 RAB27A SLC7A5 ACTR6 DTX4 JPH3 DIO2 BCL2 TNPO2 MTBP SCUBE3 ZNF471 TSR1 CARF RASGRF1 B3GAT1 PKP1 PLEKHG2 ARHGEF2 SIGLEC8 VLDLR PLXNA2 VASH1 HOXB4 ZNF697 PCDHAC1 C4orf36 RAMP1 H2AC6 ZSCAN20 CACNG8 ARPC1B RAB38 ARMCX4
